Gene lists read by software from the paper's tables and supplementary files (Rummagene). Names were converted to human gene symbols, whatever the organism studied; row order is not kept.

Genes (63): A1CF, ACY3, ALB, ALDOB, AMBP, APOB, ARSL, B3GNT3, C1orf210, C2orf72, C6, CBLC, CFTR, CLDN2, CLDN3, DDC, DNAJC22, FABP1, FOXA3, FUT6, GDA, GGT6, GJB1, GRB7, GRHL2, HMGCS2, HNF1B, HNF4A, HNF4G, HSD17B2, IGSF9, IL22RA1, INAVA, KIF12, MARVELD2, MARVELD3, MT1H, NPC1L1, NR5A2, OGDHL, PCK1, PCSK9, PGCKA1, PRSS3, RAB3B, RIPK4, SACK1F, SLC15A1, SLC17A4, SLC39A5, SLC3A1, SLC5A1, SLC6A19, SMIM24, SOWAHA, SOWAHB, SYT13, SYTL5, TM4SF4, TOX3, UGT2B7, USH1C, VIL1
Column: 41598_2017_4370_MOESM2_ESM.xls-SOM-cluster-genes_transcriptionally_related_to_DNAJC22_in_human
Caption: those transcripts being co-expressed with Dnajc22 across organs, tissues, and individual cell types (Fig. **1**)  Supplementary Table 1

Paper: PMC5481429
